Paper: PMC8216205
Gene lists read by software from the paper's tables and supplementary files (Rummagene). Names were converted to human gene symbols, whatever the organism studied; row order is not kept.

Column: KEPI_16_1824097.nxml--Nearest_gene
Caption: of 208 CpG sites were also in the panel of machine learning predictive CpGs (**Table 3**)  Overlapping CpG sites between machine learning selected CpG sites and epigenome-wide significant CpG sites on mortality risk among people living with HIVIFITM1PARP9;DTX3LPDE7APRIC285LY6EIFI44LDDX58EPSTI1ANKRD45TRIM22XAF1FLJ20184FRMD4ATMEM49SOCS3IFI44FKBP5;LOC285847TNFSF10RAD52PLCD1
Genes (17): EPSTI1 PLCD1 RAD52 TRIM22 IFI44 RIGI HELZ2 SOCS3 XAF1 LY6E IFI44L IFITM1 PDE7A TNFSF10 ANKRD45 FRMD4A VMP1
